Source: Rummagene, which extracts columns of genes from supplementary tables. Genes are given as human symbols even where the study used another organism, and not in the table's order.

Genes (17): BCL2L1, CD38, CDK4, CDKN1A, CDKN2A, EFNB1, FOXO4, GLB1, HMGB1, IL6, LMNB1, NAMPT, PARP1, POLR2G, SIRT1, SOD2, TBP
Column: rmdopen-12-1.nxml-Table_1-A_SYBRgreen

Paper: PMC12829405
